Source: Rummagene, which extracts columns of genes from supplementary tables. Genes are given as human symbols even where the study used another organism, and not in the table's order.

Genes (96): LRRC61, MS4A8, CYBRD1, PPP1R14A, SYNPO, RHOJ, BMERB1, GNG11, ATAD2, SPINT2, SFRP1, H2AC6, HM13, PODN, CRYAB, SYNPO2, HMGCS1, STX3, EHD2, MYH11, CR2, CNN1, TSPAN7, ADRA2A, PLN, SCARA3, ARHGAP15, CAVIN2, PKIG, PCSK7, ZCCHC24, TNFRSF19, PRELP, RGMA, ITGA7, ARHGEF5, PEX7, LPAR1, VWF, PHLDB1, FOXF2, NFASC, TMEM119, NEXN, PRICKLE1, SLIT3, OLFM1, OGN, PAM, MXRA7, TCF21, FHL1, PTPRM, PYGM, FBLN5, PHLDB2, PALMD, CHDH, CDH1, PBX1, TNS1, TMEM130, PDZRN3, IRAG1, PARD6B, FGFR1, COL14A1, FBLN1, SPARCL1, C7, RGS5, MFAP4, HSPB8, HSPA1L, NGFR, PTGIS, MMP23B, NADK2, DMD, FAT4, DTX1, NFIA, LAMA2, LPXN, DDR2, PTCH1, CFL2, HSPB6, SRPX, SORBS1, IQSEC1, IGFBP5, TOX, PGM5, SPON1, RAMP2
Column: 1471-2164-10-615-S1.XLS-Sheet1-Unnamed_1
Caption: are the two major types of cancer classified on the basis of microscopic morphology [**1**]  Additional file 1A list of intestinal type vs. diffuse type signature genes. Sequence accession, gene symbol, and the average of log10 ratios in intestinal-type and in diffuse-type, respectively, are shown for each of the 122 cDNAs  Click here for file

Paper: PMC2805698
